Paper: PMC9115387
Source: Rummagene, which extracts columns of genes from supplementary tables. Genes are given as human symbols even where the study used another organism, and not in the table's order.

Column: Table_1.xlsx-Sheet1-KEGG_FOCAL_ADHESION
Caption: of focal adhesions from the GSEA/MsigDb website (http://www.broadinstitute.org/gsea/msigdb/index.jsp), and 199 genes were identified ( **Supplementary Table 1**)  Click here for additional data file
Genes (199): ACTB, ACTG1, ACTN1, ACTN2, ACTN3, ACTN4, AKT1, AKT2, AKT3, ARHGAP35, ARHGAP5, BAD, BCAR1, BCL2, BIRC2, BIRC3, BRAF, CAPN2, CAV1, CAV2, CAV3, CCND1, CCND2, CCND3, CDC42, CHAD, COL11A1, COL11A2, COL1A1, COL1A2, COL2A1, COL3A1, COL4A1, COL4A2, COL4A4, COL4A6, COL5A1, COL5A2, COL5A3, COL6A1, COL6A2, COL6A3, COL6A6, COMP, CRK, CRKL, CTNNB1, DIAPH1, DOCK1, EGF, EGFR, ELK1, ERBB2, FLNA, FLNB, FLNC, FLT1, FLT4, FN1, FYN, GRB2, GSK3B, HGF, HRAS, IBSP, IGF1, IGF1R, ILK, ITGA1, ITGA10, ITGA11, ITGA2, ITGA2B, ITGA3, ITGA4, ITGA5, ITGA6, ITGA7, ITGA8, ITGA9, ITGAV, ITGB1, ITGB3, ITGB4, ITGB5, ITGB6, ITGB7, ITGB8, JUN, KDR, LAMA1, LAMA2, LAMA3, LAMA4, LAMA5, LAMB1, LAMB2, LAMB3, LAMB4, LAMC1, LAMC2, LAMC3, MAP2K1, MAPK1, MAPK10, MAPK3, MAPK8, MAPK9, MET, MYL10, MYL11, MYL12A, MYL12B, MYL2, MYL5, MYL7, MYL9, MYLK, MYLK2, MYLK3, PAK1, PAK2, PAK3, PAK4, PAK5, PAK6, PARVA, PARVB, PARVG, PDGFA, PDGFB, PDGFC, PDGFD, PDGFRA, PDGFRB, PDPK1, PGF, PIK3CA, PIK3CB, PIK3CD, PIK3CG, PIK3R1, PIK3R2, PIK3R3, PIK3R5, PIP5K1C, PPP1CA, PPP1CB, PPP1CC, PPP1R12A, PRKCA, PRKCB, PRKCG, PTEN, PTK2, PXN, RAC1, RAC2, RAC3, RAF1, RAP1A, RAP1B, RAPGEF1, RASGRF1, RELN, RHOA, ROCK1, ROCK2, SHC1, SHC2, SHC3, SHC4, SOS1, SOS2, SPP1, SRC, THBS1, THBS2, THBS3, THBS4, TLN1, TLN2, TNC, TNN, TNR, TNXB, VASP, VAV1, VAV2, VAV3, VCL, VEGFA, VEGFB, VEGFC, VEGFD, VTN, VWF, XIAP, ZYX
